Paper: PMC5373101
Source: Rummagene, which extracts columns of genes from supplementary tables. Genes are given as human symbols even where the study used another organism, and not in the table's order.

Column: v1.xml-Table_1-Unnamed_2
Genes (7): COL18A1, E2F2, CAV1, UGT2A3, ATG4A, KRAS, IL1R1

Column: v1.xml-Table_2-Gene
Genes (15): NFKBIB, DDX20, PDGFC, SSTR1, WNT11, RPS6KA3, SNAI1, DGCR8, KRAS, GHRHR, DROSHA, POLH, GEMIN4, TLR4, UGT2A3

Column: v1.xml-Table_3-Gene
Genes (16): MARCHF9, PDGFC, FGF5, RNF175, RRM2B, KRAS, TNFRSF10D, ATP6V1C1, SMAD3, FZD4, TLR4, SIRT3, ALDH5A1, SPP1, DROSHA, MDM4
